Gene lists read by software from the paper's tables and supplementary files (Rummagene). Names were converted to human gene symbols, whatever the organism studied; row order is not kept.

Genes (12): ASPSCR1, B3GALT4, BCKDK, C5AR1, DPEP2, GLA, KIF21B, NUCB1, PHF20L1, PRAG1, TREX1, YPEL4
Column: 41375_2022_1508_MOESM1_ESM.xlsx-Supplementary_Table_1-Unnamed_268
Caption: Here, we first confirm that the upregulated genes of the RUNX**1**  Supplementary Tables 1 to 7

Genes (13): AIF1, BCKDHA, C1orf162, CD1A, LAPTM5, LRRC14, MDP1, MPZL3, MSMO1, MTMR12, PGAP6, S100A11, SPN
Column: 41375_2022_1508_MOESM1_ESM.xlsx-Supplementary_Table_1-Unnamed_269
Caption: Here, we first confirm that the upregulated genes of the RUNX**1**  Supplementary Tables 1 to 7

Genes (13): B4GAT1, BSCL2, C3AR1, CD6, CEP85L, CHD8, HNRNPH2, LRRC25, PLIN3, RAB27B, RPA2, SUPT4H1, TUBA1C
Column: 41375_2022_1508_MOESM1_ESM.xlsx-Supplementary_Table_1-Unnamed_270
Caption: Here, we first confirm that the upregulated genes of the RUNX**1**  Supplementary Tables 1 to 7

Genes (12): ACSL1, CCDC88B, CUEDC1, GPR45, NEO1, PIK3R2, PPP1R15A, RECQL4, TESK2, ZNF846, ZNHIT2, ZP1
Column: 41375_2022_1508_MOESM1_ESM.xlsx-Supplementary_Table_1-Unnamed_271
Caption: Here, we first confirm that the upregulated genes of the RUNX**1**  Supplementary Tables 1 to 7

Genes (13): CAVIN2, CINP, DCXR, EIF4ENIF1, EMILIN1, ESYT1, INPP5D, PCDH12, SOX12, TENT5C, TUBB, UBAC2, VASP
Column: 41375_2022_1508_MOESM1_ESM.xlsx-Supplementary_Table_1-Unnamed_272
Caption: Here, we first confirm that the upregulated genes of the RUNX**1**  Supplementary Tables 1 to 7

Genes (13): CASTOR1, FAM151B, FPR1, GSDMD, HIC1, KCNC3, MRPS18C, PAX8, PXK, RAB23, RPS6KB2, UBA3, ZBTB3
Column: 41375_2022_1508_MOESM1_ESM.xlsx-Supplementary_Table_1-Unnamed_273
Caption: Here, we first confirm that the upregulated genes of the RUNX**1**  Supplementary Tables 1 to 7

Genes (13): C17orf58, EIF3I, FAT2, LAT, NAA38, R3HDM4, RGS3, SIGLEC9, SLC45A4, STARD9, SWSAP1, TANK, TREM1
Column: 41375_2022_1508_MOESM1_ESM.xlsx-Supplementary_Table_1-Unnamed_274
Caption: Here, we first confirm that the upregulated genes of the RUNX**1**  Supplementary Tables 1 to 7

Genes (13): ASGR2, HCFC1R1, LBHD1, LRG1, MOSPD3, PDE4D, SF3B4, SHTN1, SIGLEC7, SLC37A2, TMEM39B, UBE2Q2, ZNF436
Column: 41375_2022_1508_MOESM1_ESM.xlsx-Supplementary_Table_1-Unnamed_275
Caption: Here, we first confirm that the upregulated genes of the RUNX**1**  Supplementary Tables 1 to 7

Genes (13): ATP6V0C, FASLG, INPP4A, MYCBP2, NR1D1, ORAI1, PNPLA6, RASAL3, SNTB1, TNIK, TRPM2, TULP2, ZFYVE27
Column: 41375_2022_1508_MOESM1_ESM.xlsx-Supplementary_Table_1-Unnamed_276
Caption: Here, we first confirm that the upregulated genes of the RUNX**1**  Supplementary Tables 1 to 7

Genes (12): CCDC9, CMPK2, CORO7, CYTH2, GLG1, H1-4, H3C8, KCNA2, MTARC1, MX1, SSBP3, TRIM55
Column: 41375_2022_1508_MOESM1_ESM.xlsx-Supplementary_Table_1-Unnamed_277
Caption: Here, we first confirm that the upregulated genes of the RUNX**1**  Supplementary Tables 1 to 7

Genes (13): APBA2, ATP5F1E, CCDC116, CCIN, CORO7-PAM16, EIF4G3, HP, KRT75, LY6G6F, NUCB2, PALM2AKAP2, RASIP1, RHNO1
Column: 41375_2022_1508_MOESM1_ESM.xlsx-Supplementary_Table_1-Unnamed_278
Caption: Here, we first confirm that the upregulated genes of the RUNX**1**  Supplementary Tables 1 to 7

Genes (13): ANKMY1, BASP1, BCL3, CTSB, FCSK, LY6G6F-LY6G6D, MGAT4A, PRR13, RLF, SCML1, TM9SF1, TWF2, ZNF845
Column: 41375_2022_1508_MOESM1_ESM.xlsx-Supplementary_Table_1-Unnamed_279
Caption: Here, we first confirm that the upregulated genes of the RUNX**1**  Supplementary Tables 1 to 7

Genes (13): ACOT12, AKAP19, CHST13, COLGALT2, EXD3, HCFC1, HERC2, IQCC, PRPF31, RSAD2, SPATA18, SYTL1, TRAF3IP3
Column: 41375_2022_1508_MOESM1_ESM.xlsx-Supplementary_Table_1-Unnamed_280
Caption: Here, we first confirm that the upregulated genes of the RUNX**1**  Supplementary Tables 1 to 7

Genes (13): BIN1, EFHC2, ERBIN, GNAL, H4C1, LTBP3, LYN, LYSMD2, MTSS1, PQBP1, SOHLH2, STXBP5, TMEM109
Column: 41375_2022_1508_MOESM1_ESM.xlsx-Supplementary_Table_1-Unnamed_281
Caption: Here, we first confirm that the upregulated genes of the RUNX**1**  Supplementary Tables 1 to 7

Genes (13): CCDC169, EPB41L3, MANEA, MTG1, NGLY1, RXRA, SEMA6B, SGMS1, SLFN12L, STAU1, TCP11L1, TEX51, THOC6
Column: 41375_2022_1508_MOESM1_ESM.xlsx-Supplementary_Table_1-Unnamed_282
Caption: Here, we first confirm that the upregulated genes of the RUNX**1**  Supplementary Tables 1 to 7

Genes (13): ANKAR, DDX27, FBN2, KRT72, LRIG1, NR1H2, OXSM, PXK, SH2D3C, SLC39A4, SMIM33, TMEM87A, VPS37D
Column: 41375_2022_1508_MOESM1_ESM.xlsx-Supplementary_Table_1-Unnamed_283
Caption: Here, we first confirm that the upregulated genes of the RUNX**1**  Supplementary Tables 1 to 7

Genes (13): FOXM1, GLI4, KDM8, OVOL3, PLXNA4, PTGES2, RTEL1, S100P, SARNP, SETD1A, SH2D3A, STK38L, TC2N
Column: 41375_2022_1508_MOESM1_ESM.xlsx-Supplementary_Table_1-Unnamed_284
Caption: Here, we first confirm that the upregulated genes of the RUNX**1**  Supplementary Tables 1 to 7

Genes (12): ARHGEF11, CCDC18, DUSP1, EFR3A, INTS10, MAP2K1, MRPS34, SF3B2, SNAPC4, TMIGD2, TPD52L2, TSPO
Column: 41375_2022_1508_MOESM1_ESM.xlsx-Supplementary_Table_1-Unnamed_285
Caption: Here, we first confirm that the upregulated genes of the RUNX**1**  Supplementary Tables 1 to 7

Genes (12): CCDC51, CDC42EP5, GCH1, GFUS, ICAM4, KRT80, RALY, SIRPA, SLC24A4, SNAI2, TRAPPC6B, VASP
Column: 41375_2022_1508_MOESM1_ESM.xlsx-Supplementary_Table_1-Unnamed_286
Caption: Here, we first confirm that the upregulated genes of the RUNX**1**  Supplementary Tables 1 to 7

Genes (12): ABHD17A, CCDC102A, CSGALNACT1, H4C1, HELQ, HES1, JAG1, ORMDL2, PP2D1, TIMM17B, TMA7, TRPM6
Column: 41375_2022_1508_MOESM1_ESM.xlsx-Supplementary_Table_1-Unnamed_287
Caption: Here, we first confirm that the upregulated genes of the RUNX**1**  Supplementary Tables 1 to 7

Genes (11): CYB5D1, DNM3, HYAL2, KRTAP4-4, MRPL32, PRPS2, SFI1, SRP19, SUSD1, SYNE3, TREML2
Column: 41375_2022_1508_MOESM1_ESM.xlsx-Supplementary_Table_1-Unnamed_288
Caption: Here, we first confirm that the upregulated genes of the RUNX**1**  Supplementary Tables 1 to 7

Genes (11): ARHGEF2, BIK, BPHL, DZIP1L, NUP133, RBM14-RBM4, SIGLEC12, SLC6A6, SNRPN, TAPBPL, TNFRSF14
Column: 41375_2022_1508_MOESM1_ESM.xlsx-Supplementary_Table_1-Unnamed_289
Caption: Here, we first confirm that the upregulated genes of the RUNX**1**  Supplementary Tables 1 to 7

Genes (11): ANXA2, CCL3L3, CREB3, ICOS, MED12L, OGG1, PPP1R3B, PRRC2A, REEP6, SKI, SNURF
Column: 41375_2022_1508_MOESM1_ESM.xlsx-Supplementary_Table_1-Unnamed_290
Caption: Here, we first confirm that the upregulated genes of the RUNX**1**  Supplementary Tables 1 to 7

Genes (12): ARMC1, ASB2, FBXO6, JMJD8, MADD, MPDU1, PTPN22, SLC7A8, SOFU1, STAM2, SYCP2, TNFRSF17
Column: 41375_2022_1508_MOESM1_ESM.xlsx-Supplementary_Table_1-Unnamed_291
Caption: Here, we first confirm that the upregulated genes of the RUNX**1**  Supplementary Tables 1 to 7

Genes (12): ARG1, ARHGAP22, ATP5F1B, GRHL1, HAPSTR1, HEXIM1, MICU1, PLPPR2, PTPRCAP, RHOF, SERPINE3, TTI2
Column: 41375_2022_1508_MOESM1_ESM.xlsx-Supplementary_Table_1-Unnamed_292
Caption: Here, we first confirm that the upregulated genes of the RUNX**1**  Supplementary Tables 1 to 7

Genes (11): DYNLT2B, EME2, FLI1, MTMR12, PADI2, RAB27B, RAPGEF5, RPS6KB2, WFS1, ZNF621, ZNRF3
Column: 41375_2022_1508_MOESM1_ESM.xlsx-Supplementary_Table_1-Unnamed_293
Caption: Here, we first confirm that the upregulated genes of the RUNX**1**  Supplementary Tables 1 to 7

Genes (11): ARHGAP18, CIC, CRYBB2, DHCR24, ESYT1, FBXO22, LAT2, PCYT1A, PGM1, PLAC8, RTKN
Column: 41375_2022_1508_MOESM1_ESM.xlsx-Supplementary_Table_1-Unnamed_294
Caption: Here, we first confirm that the upregulated genes of the RUNX**1**  Supplementary Tables 1 to 7

Genes (10): ACSS2, AQP9, MACC1, NAPSA, PRKAR1B, PXYLP1, SP1, TCEA1, TMEM129, TSPAN18
Column: 41375_2022_1508_MOESM1_ESM.xlsx-Supplementary_Table_1-Unnamed_295
Caption: Here, we first confirm that the upregulated genes of the RUNX**1**  Supplementary Tables 1 to 7

Genes (10): ABRAXAS1, CDK17, FAU, GCC1, MAST3, N4BP1, NUAK2, RASSF5, SAMSN1, VSTM1
Column: 41375_2022_1508_MOESM1_ESM.xlsx-Supplementary_Table_1-Unnamed_296
Caption: Here, we first confirm that the upregulated genes of the RUNX**1**  Supplementary Tables 1 to 7

Genes (11): CBX5, GATAD1, IFNLR1, KHNYN, MITF, NPL, OAZ1, RBM14, RFWD3, RIPK1, VPS9D1
Column: 41375_2022_1508_MOESM1_ESM.xlsx-Supplementary_Table_1-Unnamed_297
Caption: Here, we first confirm that the upregulated genes of the RUNX**1**  Supplementary Tables 1 to 7

Genes (11): ECE1, EOLA1, GPR68, HOOK1, MRPL49, MSI2, PRAM1, RAET1E, RPL14, TLR9, ZNF865
Column: 41375_2022_1508_MOESM1_ESM.xlsx-Supplementary_Table_1-Unnamed_298
Caption: Here, we first confirm that the upregulated genes of the RUNX**1**  Supplementary Tables 1 to 7

Genes (11): DCP1B, FANCE, HNRNPLL, MBP, NDUFA10, OTUB2, PEA15, PTGDR2, SLC16A3, SRF, XKR6
Column: 41375_2022_1508_MOESM1_ESM.xlsx-Supplementary_Table_1-Unnamed_299
Caption: Here, we first confirm that the upregulated genes of the RUNX**1**  Supplementary Tables 1 to 7

Genes (11): C15orf62, CD300E, DMWD, H1-6, MAGIX, NSMCE1, SLC29A1, SNX13, TACC3, TNS1, WDFY3
Column: 41375_2022_1508_MOESM1_ESM.xlsx-Supplementary_Table_1-Unnamed_300
Caption: Here, we first confirm that the upregulated genes of the RUNX**1**  Supplementary Tables 1 to 7

Genes (11): AFAP1, ARHGAP45, CDK4, CLTCL1, FOSB, MRPS30, OLIG1, PIK3R1, RPL41, SLCO2A1, TNFAIP3
Column: 41375_2022_1508_MOESM1_ESM.xlsx-Supplementary_Table_1-Unnamed_301
Caption: Here, we first confirm that the upregulated genes of the RUNX**1**  Supplementary Tables 1 to 7

Genes (11): BAD, FAH, GPR87, MRM2, NRROS, PCNA, RET, SCYL1, SMG5, TNNI3, TPO
Column: 41375_2022_1508_MOESM1_ESM.xlsx-Supplementary_Table_1-Unnamed_302
Caption: Here, we first confirm that the upregulated genes of the RUNX**1**  Supplementary Tables 1 to 7

Genes (10): ARHGEF39, CAVIN2, DOCK2, KLHDC4, NAPRT, PCNA, PSMA2, SKAP1, TLX2, WLS
Column: 41375_2022_1508_MOESM1_ESM.xlsx-Supplementary_Table_1-Unnamed_303
Caption: Here, we first confirm that the upregulated genes of the RUNX**1**  Supplementary Tables 1 to 7

Genes (11): ARRB2, CNGA4, H3C2, HSPA9, MB21D2, NEFH, NUDT1, PTPN13, REEP6, RNF181, VPS39
Column: 41375_2022_1508_MOESM1_ESM.xlsx-Supplementary_Table_1-Unnamed_304
Caption: Here, we first confirm that the upregulated genes of the RUNX**1**  Supplementary Tables 1 to 7

Genes (11): CD163, DCPS, ESYT2, FYN, LSM2, NCR3, NCR3LG1, PYGO2, TMEM267, TSLIG2, ULBP1
Column: 41375_2022_1508_MOESM1_ESM.xlsx-Supplementary_Table_1-Unnamed_305
Caption: Here, we first confirm that the upregulated genes of the RUNX**1**  Supplementary Tables 1 to 7

Genes (11): ANKS6, C5orf34, IL10, LSM4, MAGI1, MARK2, MOGS, RASA2, SIGLEC5, TMEM88, YAP1
Column: 41375_2022_1508_MOESM1_ESM.xlsx-Supplementary_Table_1-Unnamed_306
Caption: Here, we first confirm that the upregulated genes of the RUNX**1**  Supplementary Tables 1 to 7

Genes (11): ADD1, CXXC5, GCNT4, GNG3, IDI1, IGLL5, KIF21A, POLL, RNF144A, SLC25A25, SNRPA
Column: 41375_2022_1508_MOESM1_ESM.xlsx-Supplementary_Table_1-Unnamed_307
Caption: Here, we first confirm that the upregulated genes of the RUNX**1**  Supplementary Tables 1 to 7

Genes (11): BNIP5, FHIP1B, MYO18A, RAB3D, RAB5A, RMI2, SMARCAL1, SMC3, SNX10, TJP1, WDR81
Column: 41375_2022_1508_MOESM1_ESM.xlsx-Supplementary_Table_1-Unnamed_308
Caption: Here, we first confirm that the upregulated genes of the RUNX**1**  Supplementary Tables 1 to 7

Genes (11): BCL6B, CDS2, CFAP69, CIITA, FLYWCH1, GOLGA6L9, LRFN1, NR1D1, OSBPL8, OSGIN2, PPT1
Column: 41375_2022_1508_MOESM1_ESM.xlsx-Supplementary_Table_1-Unnamed_309
Caption: Here, we first confirm that the upregulated genes of the RUNX**1**  Supplementary Tables 1 to 7

Genes (11): CDCA5, KANSL2, MAP7D2, MT1X, MTX3, RAC2, RNF166, SCN1B, SKIDA1, TANC1, TPGS1
Column: 41375_2022_1508_MOESM1_ESM.xlsx-Supplementary_Table_1-Unnamed_310
Caption: Here, we first confirm that the upregulated genes of the RUNX**1**  Supplementary Tables 1 to 7

Genes (10): CTR9, EFEMP2, EHD1, FOS, KCNJ15, NOSIP, POLB, POU2F2, ZNF593, ZNF627
Column: 41375_2022_1508_MOESM1_ESM.xlsx-Supplementary_Table_1-Unnamed_311
Caption: Here, we first confirm that the upregulated genes of the RUNX**1**  Supplementary Tables 1 to 7

Genes (11): ACTMAP, BRF2, CCDC169-SOHLH2, CCDC68, DCHS1, DPCD, FOSB, NIBAN2, PIGO, PXYLP1, ST3GAL5
Column: 41375_2022_1508_MOESM1_ESM.xlsx-Supplementary_Table_1-Unnamed_312
Caption: Here, we first confirm that the upregulated genes of the RUNX**1**  Supplementary Tables 1 to 7

Genes (11): CDS2, DENND3, DEXI, EIF5A2, FOXO3, H2AC17, MAPK10, PRSS3, SLC22A15, ST18, STK17A
Column: 41375_2022_1508_MOESM1_ESM.xlsx-Supplementary_Table_1-Unnamed_313
Caption: Here, we first confirm that the upregulated genes of the RUNX**1**  Supplementary Tables 1 to 7

Genes (11): BCL7B, CALCOCO1, CCNY, ENPP5, IQSEC1, MPP7, OSCP1, PDP1, PEX14, POFUT4, TPCN1
Column: 41375_2022_1508_MOESM1_ESM.xlsx-Supplementary_Table_1-Unnamed_314
Caption: Here, we first confirm that the upregulated genes of the RUNX**1**  Supplementary Tables 1 to 7

Genes (11): CDK7, F5, MEPCE, MUC1, NT5C, OTUD7B, PAN3, PTGES2, TMEM41B, UBASH3A, WDR97
Column: 41375_2022_1508_MOESM1_ESM.xlsx-Supplementary_Table_1-Unnamed_315
Caption: Here, we first confirm that the upregulated genes of the RUNX**1**  Supplementary Tables 1 to 7

Genes (11): CD40LG, CUEDC1, EPHX2, ERH, LRRC66, NCOA3, NHERF1, PLEKHA4, PRP4K, SETD1B, SNAI1
Column: 41375_2022_1508_MOESM1_ESM.xlsx-Supplementary_Table_1-Unnamed_316
Caption: Here, we first confirm that the upregulated genes of the RUNX**1**  Supplementary Tables 1 to 7

Genes (10): ACY1, ARFGAP3, ATOSB, CCS, DAD1, FUT7, ICAM5, NDFIP2, PCBP2, SEC23A
Column: 41375_2022_1508_MOESM1_ESM.xlsx-Supplementary_Table_1-Unnamed_317
Caption: Here, we first confirm that the upregulated genes of the RUNX**1**  Supplementary Tables 1 to 7

Genes (11): CCDC117, FAT2, PIGS, PRAM1, RIN1, RPP40, SERTAD1, SYVN1, TBC1D10A, TPM1, ZFPL1
Column: 41375_2022_1508_MOESM1_ESM.xlsx-Supplementary_Table_1-Unnamed_318
Caption: Here, we first confirm that the upregulated genes of the RUNX**1**  Supplementary Tables 1 to 7

Genes (11): AKAP6, CCDC87, CCNB1, MRPL4, PHF1, PRKCH, SLC50A1, SNAI3, TMEM126A, WASF3, ZCWPW1
Column: 41375_2022_1508_MOESM1_ESM.xlsx-Supplementary_Table_1-Unnamed_319
Caption: Here, we first confirm that the upregulated genes of the RUNX**1**  Supplementary Tables 1 to 7

Genes (11): CD300H, CFAP206, DDX17, DNAJC6, FSTL4, HYOU1, MYL5, PALD1, RABEP2, RNF225, SLC7A11
Column: 41375_2022_1508_MOESM1_ESM.xlsx-Supplementary_Table_1-Unnamed_320
Caption: Here, we first confirm that the upregulated genes of the RUNX**1**  Supplementary Tables 1 to 7

Genes (11): AMZ2, CSK, DOCK10, DUSP1, FAM219A, FASTKD4, LGALSL, MCCD1, PGGT1B, PNKD, PTGER3
Column: 41375_2022_1508_MOESM1_ESM.xlsx-Supplementary_Table_1-Unnamed_321
Caption: Here, we first confirm that the upregulated genes of the RUNX**1**  Supplementary Tables 1 to 7

Genes (10): CD63, ESYT1, FCGR2A, FHL2, LIMS1, PPP1R16B, SPNS1, ST6GALNAC1, TESPA1, ZSCAN5A
Column: 41375_2022_1508_MOESM1_ESM.xlsx-Supplementary_Table_1-Unnamed_322
Caption: Here, we first confirm that the upregulated genes of the RUNX**1**  Supplementary Tables 1 to 7

Genes (10): ARRDC2, FGR, HOOK2, LCP2, NAIF1, PFDN5, PRR18, RAB14, SERPINB10, UQCC2
Column: 41375_2022_1508_MOESM1_ESM.xlsx-Supplementary_Table_1-Unnamed_323
Caption: Here, we first confirm that the upregulated genes of the RUNX**1**  Supplementary Tables 1 to 7

Genes (11): BST2, C15orf62, CEACAM1, CFAP92, CTTN, PSMB8, RAPGEF3, RNF146, SEC22B, UBL5, ZNF267
Column: 41375_2022_1508_MOESM1_ESM.xlsx-Supplementary_Table_1-Unnamed_324
Caption: Here, we first confirm that the upregulated genes of the RUNX**1**  Supplementary Tables 1 to 7

Genes (10): DNMBP, KALRN, KLC2, KRABD2, MMP23B, MRPS16, MYADM, PRKRIP1, SLC39A9, TRABD
Column: 41375_2022_1508_MOESM1_ESM.xlsx-Supplementary_Table_1-Unnamed_325
Caption: Here, we first confirm that the upregulated genes of the RUNX**1**  Supplementary Tables 1 to 7

Genes (10): BIN2, DENND2C, H2BC17, LTA, MVB12A, PCNX4, PPP1R14B, RAVER1, TMEM150A, UQCC4
Column: 41375_2022_1508_MOESM1_ESM.xlsx-Supplementary_Table_1-Unnamed_326
Caption: Here, we first confirm that the upregulated genes of the RUNX**1**  Supplementary Tables 1 to 7

Genes (10): ABHD16A, AREG, ATP5ME, CCDC163, KCNJ1, MCTP1, PIK3R1, RFC2, SURF4, YDJC
Column: 41375_2022_1508_MOESM1_ESM.xlsx-Supplementary_Table_1-Unnamed_327
Caption: Here, we first confirm that the upregulated genes of the RUNX**1**  Supplementary Tables 1 to 7

Genes (11): CHDH, LGALS1, LGR6, MAZ, MMACHC, OTUB1, PEX6, RSPH1, RUNX1, TUBB1, ZNF787
Column: 41375_2022_1508_MOESM1_ESM.xlsx-Supplementary_Table_1-Unnamed_328
Caption: Here, we first confirm that the upregulated genes of the RUNX**1**  Supplementary Tables 1 to 7

Genes (11): ARSA, CHN1, DOK6, HNRNPA1, KRR1, PITHD1, PLCD3, RNF182, UNKL, VPS11, VTI1B
Column: 41375_2022_1508_MOESM1_ESM.xlsx-Supplementary_Table_1-Unnamed_329
Caption: Here, we first confirm that the upregulated genes of the RUNX**1**  Supplementary Tables 1 to 7

Genes (11): ARHGAP40, KRTAP5-10, PAIP1, PLAU, RAB11FIP1, RNASE2, RNPEPL1, TBC1D7, TEX48, TFR2, YWHAB
Column: 41375_2022_1508_MOESM1_ESM.xlsx-Supplementary_Table_1-Unnamed_330
Caption: Here, we first confirm that the upregulated genes of the RUNX**1**  Supplementary Tables 1 to 7

Genes (11): ERCC1, GLT1D1, H3C1, HINT2, HOOK2, PCED1B, PNP, PTCH1, STK4, TBC1D7-LOC100130357, TRPM8
Column: 41375_2022_1508_MOESM1_ESM.xlsx-Supplementary_Table_1-Unnamed_331
Caption: Here, we first confirm that the upregulated genes of the RUNX**1**  Supplementary Tables 1 to 7

Genes (11): BTLA, CCDC112, CCDC120, CSRNP1, HSPA4L, PIK3C2B, PPP4C, RHOH, RPS13, SCN7A, SLITRK3
Column: 41375_2022_1508_MOESM1_ESM.xlsx-Supplementary_Table_1-Unnamed_332
Caption: Here, we first confirm that the upregulated genes of the RUNX**1**  Supplementary Tables 1 to 7

Genes (11): C17orf100, C5AR1, CSKMT, DDAH2, LANCL3, PDCD1LG2, PRPF19, RNASEK, SGK3, YIF1A, ZNF888
Column: 41375_2022_1508_MOESM1_ESM.xlsx-Supplementary_Table_1-Unnamed_333
Caption: Here, we first confirm that the upregulated genes of the RUNX**1**  Supplementary Tables 1 to 7

Genes (11): AUTS2, GDF15, KBTBD11, LCP1, MPP3, NRCAM, PRKCSH, RNF149, S100A11, SFI1, ZC3H10
Column: 41375_2022_1508_MOESM1_ESM.xlsx-Supplementary_Table_1-Unnamed_334
Caption: Here, we first confirm that the upregulated genes of the RUNX**1**  Supplementary Tables 1 to 7

Genes (11): DNAI1, DNAJB12, ITGB5, KMO, METTL26, PSME1, RAB27B, RPL41, TMEM208, VSIG10L, ZCCHC4
Column: 41375_2022_1508_MOESM1_ESM.xlsx-Supplementary_Table_1-Unnamed_335
Caption: Here, we first confirm that the upregulated genes of the RUNX**1**  Supplementary Tables 1 to 7

Genes (11): ANXA3, B3GALT4, E2F4, H2BC18, H3C12, ITPKB, KAZALD1, LCN12, NCSTN, NEO1, TARBP2
Column: 41375_2022_1508_MOESM1_ESM.xlsx-Supplementary_Table_1-Unnamed_336
Caption: Here, we first confirm that the upregulated genes of the RUNX**1**  Supplementary Tables 1 to 7

Genes (10): CASR, CLINT1, DVL1, ERCC1, GCAT, IL38, KCNH2, KDR, KLHL20, RCN3
Column: 41375_2022_1508_MOESM1_ESM.xlsx-Supplementary_Table_1-Unnamed_337
Caption: Here, we first confirm that the upregulated genes of the RUNX**1**  Supplementary Tables 1 to 7

Genes (11): ATF4, C3, CAVIN2, DNAJC9, FOS, GRB10, ISYNA1, MED31, ODAD3, OLFM4, ZNF527
Column: 41375_2022_1508_MOESM1_ESM.xlsx-Supplementary_Table_1-Unnamed_338
Caption: Here, we first confirm that the upregulated genes of the RUNX**1**  Supplementary Tables 1 to 7

Genes (11): ABCA13, CRACD, DAP3, EMD, FPR1, LST1, MAP3K12, RGS12, SMC4, TGFBR3, ZNF181
Column: 41375_2022_1508_MOESM1_ESM.xlsx-Supplementary_Table_1-Unnamed_339
Caption: Here, we first confirm that the upregulated genes of the RUNX**1**  Supplementary Tables 1 to 7

Genes (11): ACTL8, CIC, LAT, NME3, PAK4, RAB3D, SCO2, SYBU, TYROBP, USP39, ZNF692
Column: 41375_2022_1508_MOESM1_ESM.xlsx-Supplementary_Table_1-Unnamed_340
Caption: Here, we first confirm that the upregulated genes of the RUNX**1**  Supplementary Tables 1 to 7

Genes (10): ARHGAP17, C11orf98, CLIC1, DONSON, FKBP2, MEFV, RCOR1, SHTN1, TGFA, ZNF550
Column: 41375_2022_1508_MOESM1_ESM.xlsx-Supplementary_Table_1-Unnamed_341
Caption: Here, we first confirm that the upregulated genes of the RUNX**1**  Supplementary Tables 1 to 7

Genes (11): COL6A3, FGD5, GP9, HAUS8, IL6R, PAPOLA, PDCD4, PPP1R35, RALGDS, TNIK, TULP3
Column: 41375_2022_1508_MOESM1_ESM.xlsx-Supplementary_Table_1-Unnamed_342
Caption: Here, we first confirm that the upregulated genes of the RUNX**1**  Supplementary Tables 1 to 7

Genes (10): CDC42, GNB5, HCFC1, HIC1, LONRF2, NFKBIE, P2RY6, TBX6, TREX1, ZNF607
Column: 41375_2022_1508_MOESM1_ESM.xlsx-Supplementary_Table_1-Unnamed_343
Caption: Here, we first confirm that the upregulated genes of the RUNX**1**  Supplementary Tables 1 to 7

Genes (11): ACOXL, C1orf226, CARNS1, CSF2, CTU2, CXCR5, MROH6, MTARC1, ST6GALNAC6, SUPT5H, TRAPPC12
Column: 41375_2022_1508_MOESM1_ESM.xlsx-Supplementary_Table_1-Unnamed_344
Caption: Here, we first confirm that the upregulated genes of the RUNX**1**  Supplementary Tables 1 to 7

Genes (11): BAZ2A, DMTN, GPR160, HP, LOC114841035, MFAP3L, PPCS, PPIF, SEC14L1, ZNF3, ZSCAN31
Column: 41375_2022_1508_MOESM1_ESM.xlsx-Supplementary_Table_1-Unnamed_345
Caption: Here, we first confirm that the upregulated genes of the RUNX**1**  Supplementary Tables 1 to 7

Genes (11): AVIL, BASP1, CIB1, EIF4A1, HMGA1, KIF5B, NXT1, PPP1R15A, SHC1, SLC35G1, TAP1
Column: 41375_2022_1508_MOESM1_ESM.xlsx-Supplementary_Table_1-Unnamed_346
Caption: Here, we first confirm that the upregulated genes of the RUNX**1**  Supplementary Tables 1 to 7

Genes (11): ACY3, AKAP19, ARHGAP23, HCK, MEIG1, MYO1F, NHSL1, NUP62CL, PTK2, PTRHD1, TAGLN2
Column: 41375_2022_1508_MOESM1_ESM.xlsx-Supplementary_Table_1-Unnamed_347
Caption: Here, we first confirm that the upregulated genes of the RUNX**1**  Supplementary Tables 1 to 7

Genes (10): CDH6, CNKSR1, FLOT1, H3C13, KIAA0513, SOHLH2, TEC, TMEM117, ZBTB7B, ZNF177
Column: 41375_2022_1508_MOESM1_ESM.xlsx-Supplementary_Table_1-Unnamed_348
Caption: Here, we first confirm that the upregulated genes of the RUNX**1**  Supplementary Tables 1 to 7

Genes (10): CALD1, CKS1B, EPB41L3, KHK, LASP1, MRPL27, NPIPB2, PRSS53, YY1AP1, ZNF398
Column: 41375_2022_1508_MOESM1_ESM.xlsx-Supplementary_Table_1-Unnamed_349
Caption: Here, we first confirm that the upregulated genes of the RUNX**1**  Supplementary Tables 1 to 7

Genes (11): ABCB6, CENPO, COL6A5, CYB5R1, EME1, FBN2, GATAD1, GDPGP1, MYO9B, STKLD1, TMBIM6
Column: 41375_2022_1508_MOESM1_ESM.xlsx-Supplementary_Table_1-Unnamed_350
Caption: Here, we first confirm that the upregulated genes of the RUNX**1**  Supplementary Tables 1 to 7

Genes (11): ACTR3C, ADCY7, C15orf62, CSF2RA, ETF1, ITGA6, RAD9A, RNASEK, SLC25A27, TC2N, TFCP2
Column: 41375_2022_1508_MOESM1_ESM.xlsx-Supplementary_Table_1-Unnamed_351
Caption: Here, we first confirm that the upregulated genes of the RUNX**1**  Supplementary Tables 1 to 7

Genes (11): ARHGEF11, BAG6, DMWD, FMNL1, GADD45GIP1, IFRD1, LIMS1, PCDHGA6, PIK3R5, PLEK, WWC1
Column: 41375_2022_1508_MOESM1_ESM.xlsx-Supplementary_Table_1-Unnamed_352
Caption: Here, we first confirm that the upregulated genes of the RUNX**1**  Supplementary Tables 1 to 7

Genes (11): CDC25B, DHRS7, EFNA4, FAM111A, MKNK2, PIEZO2, RASSF2, RHOG, SLC24A4, SNX9, TMEM187
Column: 41375_2022_1508_MOESM1_ESM.xlsx-Supplementary_Table_1-Unnamed_353
Caption: Here, we first confirm that the upregulated genes of the RUNX**1**  Supplementary Tables 1 to 7

Genes (11): EAF2, FUZ, GIN1, H3C1, H4C2, MPV17L, NOTCH1, PCDHB10, RILPL1, TRPM6, ZC3H3
Column: 41375_2022_1508_MOESM1_ESM.xlsx-Supplementary_Table_1-Unnamed_354
Caption: Here, we first confirm that the upregulated genes of the RUNX**1**  Supplementary Tables 1 to 7

Genes (11): AMN1, DNM3, GDI1, IL7R, NR1D1, RAX2, SPRED2, TEX15, TMEM187, TOP1MT, VDR
Column: 41375_2022_1508_MOESM1_ESM.xlsx-Supplementary_Table_1-Unnamed_355
Caption: Here, we first confirm that the upregulated genes of the RUNX**1**  Supplementary Tables 1 to 7

Genes (11): ADAP1, ADD1, AIG1, BCKDK, DZIP1L, KCNJ5, MAFG, PMF1, SLC1A5, SPA17, XBP1
Column: 41375_2022_1508_MOESM1_ESM.xlsx-Supplementary_Table_1-Unnamed_356
Caption: Here, we first confirm that the upregulated genes of the RUNX**1**  Supplementary Tables 1 to 7

Genes (11): CLEC12A, COX6A1, CYTH4, DENND5A, EEF2K, ISG15, MED12L, PMF1-BGLAP, SDK1, ZNF425, ZNRF3
Column: 41375_2022_1508_MOESM1_ESM.xlsx-Supplementary_Table_1-Unnamed_357
Caption: Here, we first confirm that the upregulated genes of the RUNX**1**  Supplementary Tables 1 to 7

Genes (11): DRC11, FES, METTL2A, MTHFD2, NARF, OTULINL, RCSD1, SLC7A8, TAF6L, TDRP, U2AF2
Column: 41375_2022_1508_MOESM1_ESM.xlsx-Supplementary_Table_1-Unnamed_358
Caption: Here, we first confirm that the upregulated genes of the RUNX**1**  Supplementary Tables 1 to 7

Genes (11): ARHGEF17, C6orf47, DCLRE1C, FAM50A, GRHL1, MTHFD2, PKHD1L1, RRM1, SLC35A1, STK16, VSIR
Column: 41375_2022_1508_MOESM1_ESM.xlsx-Supplementary_Table_1-Unnamed_359
Caption: Here, we first confirm that the upregulated genes of the RUNX**1**  Supplementary Tables 1 to 7

Paper: PMC8885404 (part 5 of 7)
